Paper: PMC12700386
Gene lists read by software from the paper's tables and supplementary files (Rummagene). Names were converted to human gene symbols, whatever the organism studied; row order is not kept.

Column: pone.0337906.s002.xlsx-S_Fig_1A-gene_name_of_Moxa_Smoke; pone.0337906.s002.xlsx-S_Fig_1B-gene
Genes (384): PLA2G7, FFAR1, CD81, AOC3, MAOB, EGFR, BCL2, CYP24A1, CHRM1, CARM1, ADORA2A, CHRNA3, FUCA1, LTA4H, RAF1, GABBR1, HTR1A, PRKCD, RPS6KA5, SHH, STS, PSEN2, PRKAG1, FGF1, COMT, GPBAR1, HCRTR2, CCR8, DRD1, HTT, PTGDR2, DAO, KCNJ5, BCHE, CTSK, AHR, CDK1, SCN4A, GHSR, CYP17A1, NR1H4, PBK, CDC25A, HRH2, CYP11B2, ABAT, PKN1, PRKCQ, KCNH2, GSK3B, HTR2C, PLA2G1B, PTPN2, DRD5, SPHK2, PGGT1B, OXTR, PKN2, INSR, FAAH, PRKDC, JAK2, P2RX3, PDE8B, PDE4B, EGLN1, CHRNB1, MAPK11, RGS4, HPSE, CASP3, NR1I3, BCL2A1, ELANE, PTPN6, ALOX5, PRKCH, MC4R, KCNK2, PRKCE, RORA, TGFBR1, PER2, BRD2, ESR2, ACACB, HTR1B, CTSS, MMP13, ATP12A, CA3, MTNR1B, ADRA2C, MAPK1, DPP8, PIM2, TACR3, HDAC8, CTRC, CCKBR, PANK3, MYLK, FABP5, F2, STAT3, CHRM5, POLB, SLC6A1, C5AR1, CHRNA4, GRIN2B, FLT1, SRD5A1, GABRA3, SREBF2, DRD3, CA4, RORC, PPARA, GABBR2, PRMT6, KIT, BACE1, DRD4, PYGL, SLC6A2, GCK, ALDH5A1, KCNA3, CAPN1, NOS1, CCNE2, GRM5, HRH4, IDH1, CYP2C19, TBXA2R, TGM2, TYMP, LGALS8, GABRB3, METAP2, AVPR2, ADH1C, HSD17B1, PIK3CB, CA5A, NR3C2, ELOVL6, ERN1, PRCP, SLC5A7, CDK2, CHEK1, FAP, HTR4, ADRA2A, FYN, ADORA3, HTR2A, GABRR1, HIF1A, FABP4, G6PD, BAZ2A, TRPA1, PRKCG, KIF11, ADH1A, CA12, MIF, CA14, CDC25B, VDR, SIGMAR1, ALOX15, TAAR1, HSD17B3, MPI, DYRK1A, CETP, CCR5, KDM1A, PDE4A, LGALS4, MAPT, PRKCB, CYP51A1, ADH1B, PTK2B, FKBP1A, OPRK1, IRAK4, NOS3, FABP3, NQO2, CA2, CA1, HSD17B2, PTGER1, GRM1, CDK9, ADH4, CA7, SMO, PTAFR, GAPDH, SQLE, HTR3A, CCR4, IKBKB, PIM1, NR1H2, PTGS2, TRPV1, SCARB1, ROCK2, HPRT1, ACHE, CES1, MAPK14, CTSC, SLC22A6, HTR2B, HRH1, AKT1, LGALS3, LTB4R, ERBB2, HPGDS, TERT, GCKR, ALOX12, NAAA, EPHX2, DPP7, DPP4, BRD3, FABP1, CDK5R1, PTGES, CYP1A2, PDGFRB, PRSS1, ACP1, BRD4, ALDH1A1, ADRA1D, CHRM4, TTR, PDE10A, PTPN1, XIAP, HDAC6, PARP1, GABRA1, PREP, VEGFA, CYP19A1, BCL2L1, NR3C1, SHBG, ALOX5AP, CTSL, DRD2, TNKS, RELA, AKR1C3, CYP2D6, LSS, CDC7, CCR1, CACNA1D, ROCK1, HMGCR, SERPINA6, ADRA1B, PTPN22, SCD, CRHR1, TAS2R31, TLR9, SGPL1, AVPR1A, PTGS1, NTRK3, TRPM8, CHUK, PPARG, CCL2, HTR1F, ADRA1A, ADRA2B, HDAC3, APEX1, HCRTR1, CYP2A6, HTR7, RNASEH1, KCNMA1, PPIA, MCL1, CTSB, MCHR1, PGR, HSD11B1, CNR2, CCND1, CHRM3, HRH3, DNM1, EP300, F2R, MGLL, IDO1, SRD5A2, SLC6A3, PDE5A, CES2, KDR, LIPE, CA6, ADORA1, AR, CACNA2D1, NPBWR1, ADAMTS5, CHRM2, PTPRF, PIM3, CXCR3, AKR1B10, TMIGD3, GABRA2, MET, PRKCA, MEN1, CA9, GRM2, CA13, HSD11B2, NPC1L1, SLC6A4, ADRB1, MAP2, CNR1, FNTA, MAOA, FGF2, BRAF, TYR, QPCT, CCNE1, DBH, NR1H3, ABCG2, CA5B, RASGRP1, PTPN7, CYP3A4, SFRP1, NOS2, KDM4E, TSPO, PORCN, NQO1, GCGR, ESR1, SLC6A13, HSP90AA1, CHRNB3, CYP11B1, TTL, KCNJ6, PIK3CA, HTR6, SLC6A11, DPP9, PDE4C, MTNR1A, HTR1D, PPARD, MDM2, SOAT1

Column: pone.0337906.s002.xlsx-S_Fig_2A_Table_2-Unnamed_1
Genes (144): HDAC6, MAPK14, PLA2G7, RELA, MMP13, TGFBR1, CYP24A1, BACE1, RORA, ACP1, DPP4, CYP51A1, IDO1, PTGS1, TGM2, CYP2D6, HTR2C, RAF1, CD81, ESR1, APEX1, ERBB2, MAOB, ATP12A, AKT1, PRKCB, CCL2, PKN1, GABRA3, MDM2, MAOA, HPRT1, F2, GAPDH, DYRK1A, GABRR1, SLC22A6, CYP3A4, CHUK, CA4, NOS3, CHRM1, TYMP, CA1, NR3C1, ELANE, HTR2A, ACACB, BCL2L1, HSP90AA1, TRPA1, PRKCQ, PRKCD, GABRA2, FABP5, ERN1, SIGMAR1, ADORA1, CYP1A2, PRKCA, TERT, XIAP, BRD2, STAT3, PDGFRB, CYP27B1, CTSB, SOAT1, CYP19A1, AR, EGFR, G6PD, PPARA, FYN, TTR, LIPE, KCNH2, CCND1, PTPN22, CES1, TRPV1, PIK3CB, CTSL, SGPL1, TSPO, LGALS3, MIF, KIF11, HTT, MAPK1, FKBP1A, ADORA2A, F2R, CAPN1, JAK2, GABRB3, PARP1, PDE4A, HIF1A, CYP17A1, DRD2, PRKCE, GABRA1, NOS1, CDC25B, PTAFR, PTPN1, PTGS2, CASP3, GCK, PPIA, HTR1A, AHR, COL18A1, NOS2, ADRA2A, HDAC8, ABCG2, HMGCR, MCL1, BCHE, CXCR3, FGF2, CHRM2, BCL2, CCR5, BRD4, IKBKB, PIK3CA, IRAK4, KDM1A, CDK9, TLR9, CCR4, CCR1, TYR, PTPN6, SPHK2, BRAF, DNM1, PRSS1, GCKR, EP300, PPARG

Column: pone.0337906.s002.xlsx-S_Fig_2B-Unnamed_1
Genes (34): AR, CYP3A4, CASP3, HIF1A, STAT3, ERBB2, GAPDH, BCL2, MAPK1, NR3C1, PPARA, BRAF, EP300, RAF1, ESR1, CCND1, PIK3CA, EGFR, PTGS2, MDM2, RELA, CCL2, HSP90AA1, PRKCA, AKT1, PDGFRB, JAK2, PPARG, PARP1, FGF2, MCL1, MAPK14, BCL2L1, IKBKB

Column: pone.0337906.s002.xlsx-S_Fig_2CD_Table_1-Unnamed_1
Genes (16): PTGS2, GAPDH, HSP90AA1, ERBB2, AKT1, CASP3, EP300, EGFR, PPARG, RELA, BCL2, STAT3, ESR1, HIF1A, BCL2L1, CCND1

Column: pone.0337906.s002.xlsx-S_Fig_4B-Group
Genes (14): BCL2L1, EGFR, CCND1, ERBB2, BCL2, AKT1, HIF1A, STAT3, EP300, PTGS2, ESR1, RELA, PPARG, HSP90AA1
